Source: Rummagene, which extracts columns of genes from supplementary tables. Genes are given as human symbols even where the study used another organism, and not in the table's order.

Genes (63): ABCA12, ABHD12, ALK, ARSH, C22orf42, CCDC154, CDH5, CENPN, CHRNA3, CHRNA6, CUL3, CYP2B6, CYP2F1, DENND1C, DGAT1, DYSF, FANCA, GGCX, GRAMD1B, HMGCR, IL23R, IPPK, KCNS2, KCNS3, KCNV2, KLHL5, KMT2D, KREMEN2, LINGO1, LINGO4, MDN1, MED30, MET, MPPE1, MYBBP1A, MYO10, MYO15A, NDUFB5, ONECUT1, ONECUT2, ONECUT3, PAN3, PDE4D, PEX11B, PILRA, PKD2L1, PKN1, PLCG1, PRKDC, PTGER3, RAPGEF1, RASIP1, RIN2, RPL19, SLAIN1, SLC9C1, SPN, SPRING1, SQLE, TGM2, TNNI1, VEZT, ZPBP2
Column: 41564_2025_2114_MOESM11_ESM.xlsx-ED_Fig_2c-Preferred_name

Paper: PMC12578630
